Paper: PMC11543038
Gene lists read by software from the paper's tables and supplementary files (Rummagene). Names were converted to human gene symbols, whatever the organism studied; row order is not kept.

Column: tcr-13-10-5429-supplementary.pdf-6-Unnamed_0
Genes (49): ALG1 ATG101 ATP6V0E1 B4GALT7 CD151 CHPF2 CKAP4 COPG1 CRELD2 DDOST DERL2 GMPPA GMPPB HDAC3 HEXB HSPA5 LMAN2 MANF MED8 MGAT1 MICOS10-NBL1 MRPL17 NUCB1 OSTC P4HA2 P4HB PDIA3 PDIA4 PDIA5 PDIA6 PLOD1 PPIB RARS1 RPL26L1 RPN1 RPN2 SDF4 SEC13 SEC61A1 SELENOS SIL1 SLC39A7 SRP19 SRPRB STT3A SURF4 TMED3 TSPAN17 YIPF5

Column: tcr-13-10-5429-supplementary.pdf-6-Gene_symbol
Genes (49): AGTRAP ARF1 ARF4 BET1L BNIP1 CALR CALU CANX CCDC9 CD276 CLPTM1L CTNNA1 CYB561D2 DDX41 DNAJC3 EDEM2 ERGIC1 ERP29 EXT2 FAF2 HARS2 HDLBP HM13 HSP90B1 KDELR1 KDELR2 MAN1B1 MOGS MUL1 NANS NOMO2 ORMDL2 PELO PPIC PRRC1 RAB1A RHOC SEC61B SLC39A1 SRA1 SSR2 TBL2 TMED1 TMED2 TMEM109 TMEM214 VKORC1 YIPF1 ZNF622

Column: tcr-13-10-5429-supplementary.pdf-7-Infiltrates; tcr-13-10-5429-supplementary.pdf-8-Infiltrates; tcr-13-10-5429-supplementary.pdf-9-Infiltrates; tcr-13-10-5429-supplementary.pdf-10-Infiltrates; tcr-13-10-5429-supplementary.pdf-11-Infiltrates
Genes (6): B4GALT7 LMAN2 P4HB SDF4 SEC61A1 SLC39A7
